Paper: PMC11648810
Source: Rummagene, which extracts columns of genes from supplementary tables. Genes are given as human symbols even where the study used another organism, and not in the table's order.

Column: main.nxml-Table_2-Markers
Genes (20): CD3E, CD68, CD8A, CTLA4, FOXP3, GATA3, GZMB, KIR2DL1, KIR2DL3, KIR2DL4, KIR2DS4, KIR3DL1, KIR3DL2, KIR3DL3, LAG3, NRP1, PDCD1, STAT4, STAT5A, TBX21

Column: main.nxml-Table_2-Markers_1
Genes (19): CCL2, CCR7, CCR8, CD19, CD1C, CD79A, CD86, CD8B, CSF1R, HAVCR2, IFNG, IL21, ITGAX, PTGS2, STAT1, STAT3, STAT5B, STAT6, TNF

Column: main.nxml-Table_2-Markers_2
Genes (19): BCL6, CD163, CD2, CD3D, CEACAM8, HLA-DPA1, HLA-DPB1, HLA-DQB1, HLA-DQB2, HLA-DQB3, HLA-DRA, IL10, IL13, IL17A, IRF5, ITGAM, MS4A4A, NOS2, VSIG4
